Paper: PMC6815046 (part 3 of 3)
Source: Rummagene, which extracts columns of genes from supplementary tables. Genes are given as human symbols even where the study used another organism, and not in the table's order.

Column: 13073_2019_678_MOESM3_ESM.xlsx-USP15-Unnamed_0; 13073_2019_678_MOESM2_ESM.xlsx-USP15-Unnamed_0; 13073_2019_678_MOESM4_ESM.xlsx-USP15-Unnamed_0
Genes (66): CUL5 UBE2J1 ATF2 PTEN COPS2 COPS3 CUL1 PPP2R2B SMAD2 UBC RAB14 SHOC2 UBE2K TSG101 GRB2 VCP CSNK1A1 AKT1 RNF2 XIAP MAPK8 CCT6A TCP1 LRIF1 ABRAXAS2 UBE2D1 SMURF2 MLLT3 CUL2 AP1AR DCUN1D1 CCT4 RPS6KB1 BMI1 ACTR3 ARPC2 MDM2 CDKN1B UBE3A USP7 YWHAQ STRN3 NRAS MAP3K2 HDAC2 CAND1 YWHAZ CRK MOB4 SIRT1 YWHAE TRAF6 CUL3 CSNK2A1 HSPA4 USP15 RABGEF1 MAPK14 UBE2D3 UBE2D2 PIK3CA AP1G1 CCT8 MAP4K3 NCOA3 CDC42

Column: 13073_2019_678_MOESM3_ESM.xlsx-USP7-Unnamed_0; 13073_2019_678_MOESM2_ESM.xlsx-USP7-Unnamed_0; 13073_2019_678_MOESM4_ESM.xlsx-USP7-Unnamed_0
Genes (65): GSK3B STAU1 TP53BP1 TERF2 SMAD4 PSMC1 YY1 USP9X PIAS1 HSPA4 FBXW2 GTF2I AKT1 SF3A1 RANBP9 CUL4A ARHGAP35 ABI2 TBL1XR1 ZRANB1 RASA1 ZMYND11 CSNK2A2 XIAP GRB2 SMAD2 GRB10 WDR5 PSMD1 FYN CUL1 SOS1 YWHAB SRC RPS6KB1 ATF2 CSNK2A1 NCOA3 RB1 GTF2A1 ORC2 UBC TOPBP1 CTNNB1 TRAF6 USP7 TSC1 MDM2 SMURF1 N4BP1 RAD23B FBXO11 NCOR1 GAPVD1 UBE3A EP300 AP2B1 ABL1 GIGYF2 UBTF TAF1 RNF111 UBR5 DDX42 MAPK14

Column: 13073_2019_678_MOESM3_ESM.xlsx-WAC-Unnamed_0; 13073_2019_678_MOESM2_ESM.xlsx-WAC-Unnamed_0; 13073_2019_678_MOESM4_ESM.xlsx-WAC-Unnamed_0
Genes (40): SH3GL2 NFKB1 ALG2 YWHAG CHMP3 ZDHHC17 AFTPH FBXW11 PDCD6IP ITCH ARHGEF7 GGA3 AP2A2 PPFIA1 KAT7 RASA1 NKRF BRAF STAM HSPA9 HTT PPP6C VPS4A UBC GIT2 GAPVD1 DNM3 CLTC FMR1 WAC NUFIP2 NUMB VPS4B YWHAB PPP6R3 ATN1 ANKRD28 FXR2 TSC1 REL

Column: 13073_2019_678_MOESM3_ESM.xlsx-WDFY3-Unnamed_0; 13073_2019_678_MOESM2_ESM.xlsx-WDFY3-Unnamed_0; 13073_2019_678_MOESM4_ESM.xlsx-WDFY3-Unnamed_0
Genes (57): SRF FBXW11 BRAF FOXO3 EP300 TSC1 STK35 NFKB1 REL SMURF1 RANBP2 WDFY3 YWHAG MAP3K13 MAPK14 ANKRD11 NF2 RPS6KB1 USP9X SKI LARP1 MAP3K2 UBC MDM2 ZMYND11 PPFIA1 ANKRD28 TRAF6 PTPRD GSK3B NCOR1 ARHGEF7 RICTOR PPP6C KIF1B ASH1L NCOA2 SPAG9 HTT IKBKB AKT1 SMAD7 PIAS1 TBL1XR1 FMR1 MXD1 HDAC4 GAPVD1 BMPR2 NUFIP2 JMY CTNNB1 ZDHHC17 DDI2 XIAP NCOA3 YWHAB

Column: 13073_2019_678_MOESM2_ESM.xlsx-modules-Number_of_times_of_occurrence_and_corresponding_module_membership_per_gene_for_All_modules_and_Class_1_2_and_3_modules_separately
Caption: NDD cases relative to controls, de novo mutations were retrieved from denovo-db (version 1.6) [**2**]  Additional file 2: Table S2. Summary of analyses performed per module, including determinations of enrichment of de novo mutation, overlap with coding copy number variations. Module membership and frequency of occurrence for all genes selected in any module are displayed in the ‘modules’ tab. Number of cases and controls for ASD, ID, DD, and epilepsy cohorts within denovo-db are displayed in the ‘denovo-db’ tab. Contingency tables for Fisher’s exact test were constructed to assess the enrichment of de novo mutation and copy number variations in modules. Contingency table permutation empirical p-values are displayed in the ‘contingency permutations’ tab. Percent contribution to neurodevelopmental disorder diagnoses and comparison of average number of mutations per individual are displayed in the ‘enrichment (union)’ tab. Tabs corresponding to a module name show the total number of de novo variants, associated phenotype, type of variant, and neurodevelopmental disorder-related descriptions per module
Genes (1261): HCFC1 CLK1 WDR5 RAD21 PEBP1 KCNH1 KCNQ5 CLSTN1 PITPNM2 SRSF1 NCOA6 PPP2R2A ARCN1 BMI1 CNR1 MMS22L SYN2 JAG2 DAG1 NOTCH1 AXIN1 MFAP1 UCHL5 COPS8 DAB1 PIAS1 STX1A PLXNB2 TNPO1 SHB PML KAT7 NPLOC4 HNRNPUL1 AMPH RBFOX2 SSBP3 ANP32A MOB4 SOX4 TFE3 PPP2CA GPHN GMEB1 NUMB RAPGEF1 STX1B RFX1 ASF1A ARHGAP5 DHX9 PTPN11 PSMD8 PAPOLA HMG20B DCAF1 PTK2B RPL5 PRKACB RAB5A GRIA2 STX4 YOD1 GRK3 CUL4A TUBB4A ZNF382 CDK2 PA2G4 ARID4B UPF2 KDM6A DYNC1H1 SRC TMEM132A CHFR FLNA NRXN1 CDC73 LRRC14 SYT1 INCENP COPB2 CHRAC1 CDC45 APLP2 SETDB1 SLC8A1 CTDSP1 STAM APBB1 BRD4 DRG2 AP1G1 WDR48 TCF7L1 SRSF4 MAP2 KIF5C SMNDC1 PUM1 AFTPH MMP2 RUNX1T1 DICER1 WDR44 PPP2R2B TRIM27 SPAG9 INSIG2 CTCF SYNGAP1 TAF5L PDLIM7 ZMYM3 CSNK2A2 WWP2 TOP2B WASL AJUBA CLINT1 MAF CDK9 KRAS CTDSP2 PDCD6IP ZBTB7A ITCH EMD GGA1 SRSF7 PLCG1 CREB1 SMC3 COPS3 GSPT1 GOT2 IRF2BPL FMR1 JPH3 GRIN2D MAP4K3 DCX LFNG HNRNPA0 DLGAP4 ANAPC7 KPNA3 ASB13 PTPRA EHMT1 HDAC4 H3-3B RBM39 KCNMA1 ZBTB44 ARFGAP1 GRIA3 CASP2 PSMC2 MTA1 SMARCA2 JAKMIP1 MXD1 HNRNPL RPS6KA4 MEX3B GSK3B INA CKAP5 H1-5 GRIN2A SMAD7 EIF4A1 RASGRF1 ACTN4 MIS18BP1 SPTB TEAD1 YWHAH ZFYVE9 VCP PDPK1 KCTD10 RBM14 SHOC2 GNAI1 ERC1 WASF2 PRKCD HSPA8 KCNJ11 NPM1 SMG1 ZBTB43 NUFIP2 NRGN R3HDM1 KLF8 RB1 LATS1 TNIK AGO4 KMT2C N4BP1 SNIP1 SPTAN1 ABHD16A GTF3C4 MAP3K5 EP300 CDC27 UBR5 PTEN TIMP2 SYNCRIP NRAS EIF3B NR4A2 VAMP7 DENR HDAC2 ELK1 ARL4D DMAP1 GIT2 KIF1B CBFA2T3 NEK6 CECR2 HOMER1 MT-CO2 ERBIN ZNF148 GNB1 DVL3 AAK1 SKI DHX15 FOXG1 DCP2 SMARCA5 LUC7L2 MAX CDK2AP1 AP2B1 MLLT3 MBD1 ELF1 SIN3A JUP MDM4 EIF4EBP1 GTF2A1 RAB1A TRIM28 RAB14 COPS2 GIGYF2 ASH1L MYBL2 PRKAR1A SMARCC2 ARNT CPSF6 ZEB2 RAI2 ARHGEF7 WDR1 VAMP2 UTP14A NDFIP1 U2AF1 NCBP2 CACNB4 UBC KCNV1 DAXX EED GAPDH PIK3CA HNRNPM RBBP5 CAMK1 NCBP3 CTNND1 CARM1 TAX1BP3 UBQLN2 PTK2 ARHGAP33 MAP4K5 APC2 OTUD5 CAND1 ZFAND5 MN1 PRKD2 RALY SREK1 BECN1 ORC1 KIF23 BRD7 PABPC4 DLG3 GINS4 GABRG2 CBX5 UBE3C SMU1 CLK3 OCRL RDX ADRB1 TUBA1A RAE1 UBQLN4 PTPRU SETD1B CDK5 SP3 FBXO30 MAPT CDKL5 SYN1 RBM8A RBM5 CUL4B MED12 ASF1B CACNB3 UVSSA RAD23B CHMP4B MFN2 EIF4G1 APBA2 TCF12 CUL3 NCOA2 REST REL GRB2 SNRPA BUB3 PPP6C TPP2 BCR ZDHHC17 HNRNPC MATR3 MAPK8IP2 GAPVD1 IRS2 CHD8 WDR20 NKRF AHDC1 RNF126 OTULIN SRPK2 ZBED1 PIK3R4 PPM1F PAK3 NEDD4L STRN3 TRAF6 SERTAD2 PHF8 TSG101 CCAR1 ARHGAP1 FANCB ELL UBE2I USP37 DDX17 FOXO3 FRS2 SMAD1 DPYSL2 PPP1R9B USP33 CNOT4 GRIN2B BEGAIN ARID2 PTPN6 PHC3 DPYSL3 CDC37L1 LDOC1 PPP3R1 LATS2 CCT5 RASA1 DLGAP3 TDP2 CAMK2B ZBTB2 VCPIP1 PAK2 WASF1 CCND2 RAB7A SAFB2 CTSD PAIP1 SS18L1 PRKAR2A PRNP AP1AR MAP4K2 USP5 WDR77 HNRNPF LIN54 NR3C1 BCL2L1 GRM7 RUNX1 TMEM222 TFDP2 NCOA3 UBE2D2 FYN RAB3A NCOR1 SPEN PITPNM3 PIK3R2 NIPBL IKBKG CRK LDB1 RTL8C MAPK8IP3 GTF2H1 CUL1 SKP2 PSMD7 KPNA1 GDA CASP7 DNM1 CREBBP MOB1A HNRNPH1 DLGAP1 AP1M1 GGA3 TAB3 CPLX1 SUV39H1 DPYSL5 SRSF6 XPO1 SOCS6 EP400 EXOC4 EPHB2 ATF7 UQCRC2 STAU1 AFDN ARHGAP35 PRMT1 SLC12A6 KLHL42 MNT CNKSR2 ZMYM2 HDAC9 SERBP1 WDR82 TRAF2 PELI2 PPARD RBAK ARHGAP17 PACSIN1 KDM5C L1CAM KLHDC10 GRIN1 EPS8L1 WIPF3 CHUK SMN1 UBE2R2 CIRBP MEN1 RYBP MTPN MELK KAT6A RPL3 RSF1 BRPF1 CCNA2 RAP2A SRF XAB2 FGD1 CSNK1A1 RICTOR HGS PTBP2 VPS4A SRPK1 TCAF1 USP3 EPB41 TRAF3 HEY2 BCL11B CKS1B PIK3R1 KCNA1 TMEM8B SYT4 CCAR2 CAMKK1 STK35 LMO3 RBM17 ITGB1 MAP1A TRA2B DMTN COPG1 BAIAP2 RNF41 ZC3H18 MED15 DNM3 MAP2K1 CDKN2C NLK NBEA CDC42 SDC3 H3C3 KHDRBS2 FXR2 DVL1 GNAO1 SRGAP3 CPLX2 TAB2 TENM3 SIRT1 BAZ2A UBE2D3 CCNB1 UHRF2 MAP3K13 TNFRSF21 SF3B1 ESR1 SKIL DLG4 BANP GTF2I SYT13 WEE1 UBE3A CEBPB SNRNP70 SOX9 GABRA4 ING2 MAP2K4 KHDC4 EPS15 ZNF764 INSR CDK14 GET4 MAP2K7 HDAC7 SMURF1 RGS4 SF3A1 PELI1 HMGA1 HNRNPA2B1 ANKRD28 IFRD1 KEAP1 CHERP DLL1 RIMS1 ARRB1 CDH1 DROSHA TBP HNRNPH3 SET NLGN3 ID2 USP10 PIK3CD CDH11 PTPRD GABRB3 SPTBN1 USP14 BMPR2 RAB6A BRSK2 ZC3H7B TCF3 AP3B2 TAF4 NF2 ZNF250 UBQLN1 CDC5L VPS4B LASP1 RNF11 CRTC1 TP53 GNA13 ORC2 SNRPC GRK2 BAZ1B PPP5C KLHL22 GEMIN2 KMT2E TIA1 XPO7 ATN1 KAT8 NCKAP1 ULK1 SNAP25 PRKCG ATXN7 OFD1 PTMA SENP6 PPARGC1A GDI1 ZBTB16 MCM2 CACNA1C TNPO3 PBRM1 CCT8 EPB41L3 MTSS1 SSRP1 CENPC SREBF2 ACVR2A NCOA7 PPP1R8 SLC8A3 PRRC2B OXSR1 WAC MAP3K3 MSN TTC17 HSP90AB1 SHANK1 NOS1AP ABRAXAS2 GUCY1A2 RPS6KA3 CASK CRMP1 RNF111 HP1BP3 RELA USF1 RBM10 APEX1 SRSF9 NFKB2 CNOT3 FUS MED21 PIAS4 UBTF CSNK1E ARF6 CDC23 HDAC3 PPP1R10 AHR MDM2 SF3A2 KHDRBS1 SIAH1 SLC6A1 GTPBP4 SUZ12 PPP6R2 FAF2 TSC1 MAP3K11 FHL3 RERE YTHDC1 MTA2 DCAF17 TAB1 JMY KMT2A CHN1 DDX42 TOPBP1 ATP1A1 SUFU TERF2 RACK1 GTF2IRD1 UBAP2L HTT CUL2 CLASP1 ABL1 ANAPC1 ZNF8 MYCN PAXIP1 DAAM1 CDK5R2 EFNA5 MAPK8IP1 PPP6R3 ITPKA KIF26A CTTNBP2NL NSD1 MAPK14 GIT1 ZCCHC10 DDX6 SMAD2 HM13 BRD2 THRA SNCB AP2A2 CREBZF TRIP12 FAF1 SRSF11 MTOR MAPK8 XRCC5 DAP AR YWHAQ DCAF7 PAFAH1B1 NFIX GABPA CBLL1 PRKACA KCNK9 CTNNB1 TBL1XR1 CAMKK2 PRPF38A GRIA4 R3HDM2 CEBPG ATF7IP STXBP1 EIF4B NEFM PRCC GRM5 BMPR1A DNAJC6 RPH3A ZMYND8 FER CCDC85B DTX1 DOK4 FBXW2 KAT6B PRPF6 RBM25 USP8 ABI1 MCM7 SRSF3 ZNF74 CDK6 DYRK2 KIAA1549 THOC2 NOTCH3 TP53BP1 DUSP3 USP9X QKI EWSR1 CACNA1B MT-CYB THOC5 SNRPE ATXN3 SP1 SMC1A CTBP1 KIAA1549L RAB11B IQGAP1 SAFB DLG2 SART1 ETS2 TADA2A PPP2R1A ESR2 LARP1 SH3BP5 PPFIA1 YWHAE ALG2 KCNQ2 RAC1 PPM1A SUPT20H MAPK1 ZMYND11 MAPK1IP1L NFIB CAMK2G UBE2J1 CASP9 CHMP3 CAMK2A DGCR8 SF3A3 EIF3A HNRNPR DDX39B ARPC2 KIF4A RNF187 RBPJ TUBB2A GADD45A ERBB2 CHRM3 RAP1A PSMD3 NAPA DOT1L PSEN1 RUSC2 AMER1 CALM1 PDE4D HNRNPU YAP1 ANK2 NUP153 BAG6 ARID3A RBM4 CCNL1 ATF2 SMARCD1 PPP1R2 ROBO2 SYNRG MAP3K7 RUVBL1 TARDBP CSK MED1 OGT KANSL1 ZYG11B RBBP6 SUPT16H TCF4 CPSF7 CDK11A ERC2 COA8 RAD23A TRIM9 SRSF2 PRKCB ELAVL1 TRIM33 TOMM70 ADGRL1 TYMS RPL4 DNAJC5 CFL1 KCNQ3 PNN MAML3 DOCK4 RCOR1 SPOP CLIP2 PRPF38B DUSP7 STXBP5 ITSN1 XIAP RET U2AF2 TIAL1 NFKB1 KDM1A XPA RCAN1 RARA SFPQ RAD9A YTHDF2 PTBP1 UNKL RBBP4 UBL4A UBE2L3 CYFIP2 EIF3F ADRA2A THRB SHANK2 GNG2 ZNF830 MAP3K1 GAREM1 EPHB1 PPP3CA XRCC6 KCNB1 XPO5 FBXW11 YWHAZ GSK3A ARF1 YWHAG TBL1X ARL5B GABRB2 PLK1 GABRA1 ELAVL3 CDK1 KLC2 ROCK1 TRRAP SUMO1 ATXN1 SCAF8 CDKN1B BORA ZNF689 PTPRE KLHL11 SCAF11 KMT5A CEP170 EFTUD2 SNPH S1PR2 CHD1 POM121 SH3KBP1 NUCLEOLIN TPR SNRPD3 MYD88 NAA15 UBE2H SH3GL1 AKAP8 TRIM24 FXR1 PPP2R5E DDI2 POLR2M MECP2 CLK2 KCNA2 MAML1 ACVR1B RNPS1 MLLT1 NOTCH2 MYO16 CTNND2 TUBB RSRC2 IKZF4 SUMO2 TCP1 AURKA MAPKAPK3 ACTR3 ING5 MARK1 PABPN1 SHANK3 SF3B2 VHL CCNT1 SNRPF PSMD1 CSNK1D SORBS2 RBMX FNBP4 DDB1 HNRNPD GFI1B PCBP2 SV2B NEFH RNF2 MEF2C ADD2 MCL1 ZBTB33 NCK2 RABGEF1 ARFIP2 BCL11A U2SURP NUMBL CHD3 RRM2 LRFN1 KIT CPAP SATB1 CLTC AFF4 FBXO11 VAMP1 USP22 AKAP10 ELOA PLCB1 AP2M1 ELK4 CRTC3 KMT2D PCNA PPFIA2 RALGPS1 MAPK3 UBLCP1 PSMD4 BTBD2 NEDD9 KCNJ4 MAP2K3 RTN1 EFNB2 GRB10 KAT5 VPS37A YWHAB SMARCB1 ATXN2 YY1 PPME1 ADNP CACNG2 HID1 CCND1 BOD1L1 SMURF2 HDAC1 PJA2 DDX5 TOPORS SF1 UBE2K SETD1A TGFBRAP1 SENP2 AP3D1 ZHX1 XPO6 CPEB1 VAPB PSMD6 VPS18 DNMT1 BRAF RCAN2 ZSWIM8 PYGO1 KPNA2 MBD2 KPNB1 CDC16 ARMCX3 RPS6KB1 AKT1 TONSL SLC11A2 TNPO2 CKS2 UBE2D1 ING1 TAF1 SMAD4 SMARCC1 WDTC1 SLC7A5 PRPF40B SH3GL2 NCBP1 AP3B1 ZFC3H1 DVL2 GAK RANBP2 WIZ AFAP1 CSDE1 APP RLIM ABI2 PSPC1 VIM MAP3K12 MAP3K2 ADRM1 NCKIPSD AGO2 BIN1 COPA CBFA2T2 MSH2 SRCAP FASN LTN1 PRKAR2B ANKRD11 SOCS7 SF3B4 COPS6 MAP1B UBE2O BPTF IK RBBP7 SYVN1 MYC MXI1 PSMD12 STRIP1 TOP1 SYP LRRC7 DYRK1A GLI3 DDX21 THRAP3 ZFPM2 ACTB CHAF1A CCT4 YBX1 EPN1 EIF2AK2 ZNF451 CHM USP7 DYNLL2 ZBTB21 KCNH2 IKBKB STAG1 PRKCE EEF1A1 LRIF1 CCNT2 ZBTB6 PPP3CB SMAD3 DLGAP2 SOS1 SP4 CDC40 PRRC2A USP19 E2F1 PRRT2 PHF21A HUWE1 REPS2 GSE1 FBXO5 PCBP1 PDS5A SNCA KPNA4 GNAQ HSPA9 SNW1 MEGF8 CCNE2 SIRPA DMWD CUL5 TAOK2 HABP4 RAD51 ZRANB1 HTR2A NLGN2 CSE1L PRPF3 SETD5 RANBP9 KDM5A DNM1L PSMD2 HNRNPK CCT3 GOLGA2 SS18 CDK5RAP2 CCT6A PSMC1 EPHA7 SRRM2 MARK4 DCP1A SALL1 TTI1 PRP4K HSPA4 PPIG DCUN1D1 UBA2 ADGRB2 EPS15L1 NCOR2 PACS1 SLIT1 FEM1B CDCA3 CSNK2A1

Column: 13073_2019_678_MOESM2_ESM.xlsx-modules-Unnamed_3
Genes (554): ANAPC7 IKBKG UQCRC2 NCKIPSD SNCB GABRB2 SMARCC2 KCNQ3 AP2A2 PRPF40B DLGAP4 SYT1 NEFM NUMBL GRIA2 ARRB1 GNAO1 MAP4K2 AKT1 NEFH PLCB1 BAZ2A RBBP6 HSP90AB1 NLGN3 JAKMIP1 BECN1 SNCA PJA2 PSMD7 VPS18 DNM1L CLIP2 SS18L1 SETD1B AFF4 WASF1 IRS2 SV2B PRRT2 GABRA4 ORC1 CDKL5 CBFA2T3 ZMYND11 PAFAH1B1 TRAF2 GRIN1 CSNK1E SYN1 APBA2 GNB1 SKI MAPK8IP2 ARF1 SOCS7 ARHGEF7 ARF6 HDAC1 EHMT1 HMG20B SMAD7 IKBKB WIPF3 USP22 CTNND2 TMEM8B KMT2A GRM5 PDCD6IP MBD1 SPTBN1 GSK3B PRKCB CAMK2A CRTC3 SH3KBP1 PAXIP1 CLINT1 RANBP9 RET CCNE2 MYC MLLT1 MARK4 GRK2 COA8 WEE1 DUSP7 TSC1 KCNJ4 SLC8A3 MN1 MAPK8 PPP1R9B DYRK2 PIK3R1 COPG1 SHANK2 PPFIA2 CALM1 CKS1B RBBP4 RARA APBB1 DOK4 CHN1 MAP3K3 SHANK1 BCL11A CDK14 CRMP1 TCF3 SH3GL2 TPR SREBF2 ASF1B NRXN1 GRB2 RFX1 ATXN7 KCNQ5 CDK9 ESR1 PRKCE DPYSL2 CTNNB1 USP7 PLK1 EPB41L3 ADRB1 STX1A KLHL42 VAPB FYN KCNH1 BRAF CDC16 NAPA HUWE1 NF2 NCOA7 PPP5C GAPVD1 ADGRL1 RNF187 NCOA3 ETS2 CLTC FGD1 ZFAND5 AP2B1 MEN1 MAP2K1 PPFIA1 REPS2 WDR44 THRB EFNA5 AAK1 MTA1 HDAC4 WASL FBXO5 PPARD DPYSL5 BRSK2 USF1 GRB10 MT-CO2 ADGRB2 RAC1 TUBB4A CDC45 CCNT1 NCOA2 ARFGAP1 CAMKK1 PSMC2 ELF1 DLGAP3 DNAJC5 RNF41 XIAP ACTN4 PSMD1 CDKN2C PIK3CA INA GGA3 TAOK2 MAP2K4 ZNF74 ZBTB21 PRMT1 RAB5A PHC3 SYN2 ATXN1 AP3B2 PRNP ZBTB7A HDAC2 CASP2 EPHB2 EPS15L1 PITPNM2 CHFR PSMD3 DDB1 ASB13 AMER1 KLC2 MED15 DLG2 GIT1 CHD8 PRKCG CBFA2T2 ATP1A1 SH3GL1 RBFOX2 CACNG2 CDK5R2 BAG6 PSMD2 CLASP1 CTDSP1 DYRK1A AR VAMP2 SMAD3 RPS6KA3 RERE DOCK4 NFKB1 RASA1 RIMS1 H1-5 GUCY1A2 SRC EXOC4 L1CAM STX1B AP3D1 GNAI1 CCNB1 RELA R3HDM2 RB1 GABRA1 PPP6R2 RPH3A SMARCB1 SP1 KCNB1 USP14 CSNK1D CDK5 LASP1 GDA HEY2 VAMP7 MAML1 STAM PML ZDHHC17 PHF8 MTSS1 PCNA ESR2 TBL1X COPA TYMS ANK2 EPHB1 UBQLN2 CHRM3 STXBP1 LRRC7 PTPRD CDK2 DLGAP1 VAMP1 DMTN UBE2O DUSP3 YWHAG PITPNM3 MDM2 CSK CARM1 HID1 CDK2AP1 PAK3 BCR SRRM2 NRGN HOMER1 PPP3R1 UBC AXIN1 UBTF KCNA2 WIZ SYT13 NSD1 PIK3CD SRF SHB DTX1 PSMC1 CAMK2G PPM1F PIK3R2 MAP3K11 RAD23B FANCB CPAP ITPKA CYFIP2 TAF4 NR3C1 TCF7L1 CDCA3 STAU1 NPLOC4 AMPH WDTC1 APC2 ANKRD11 LARP1 MAP3K12 MTOR KIF23 USP9X KHDRBS1 GTF2H1 PTPN11 WDR5 CSNK2A1 KCNJ11 KMT2C NOS1AP GRIA3 SUFU FHL3 RALGPS1 ARHGAP33 ERC2 CTBP1 CASP9 ARNT KCNH2 GRK3 HCFC1 HGS SIRT1 CPLX1 CASP7 YWHAZ YWHAE DVL3 BMI1 ULK1 PRKACB SMAD2 CASK VCP YWHAB PRKAR1A CAMKK2 KCNA1 E2F1 REL UBQLN1 NCKAP1 BPTF ZC3H7B STK35 DYNLL2 TRIM9 RAB7A SRGAP3 KIF1B SETD5 UCHL5 RBBP5 TAF1 DYNC1H1 SYP ABL1 YWHAH CPEB1 RABGEF1 BEGAIN MAP2K3 MAP2 MAPK8IP3 RAD51 ATXN2 AP2M1 MAP1A PRKACA GADD45A UBE3C PACSIN1 MAPK1 TRAF3 RCAN2 MAPK3 ERBIN RASGRF1 CREBBP MFN2 CACNA1C RAB3A JUP CACNA1B CDC23 ARHGAP35 SNAP25 SRPK2 GGA1 DPYSL3 MAML3 STXBP5 BRD4 ACTB MAPK14 UBQLN4 DLG3 GNAQ FASN OGT MAP3K5 H3C3 EPS15 EIF4G1 SLC11A2 DLG4 CHD3 SPEN MARK1 YWHAQ ZBTB16 THRA CKS2 CPLX2 KIF4A MELK BIN1 KLF8 RGS4 APP TRIM28 GPHN MT-CYB HTR2A KIAA1549L KANSL1 PEBP1 PPARGC1A NUMB ELK1 CCND1 OTUD5 KCNMA1 GRIN2B PTK2B NCOA6 RAI2 DNAJC6 CAMK2B MNT VIM GABRG2 CRTC1 POM121 PPP3CA MTPN KCNV1 CDC42 SIRPA SIN3A RNPS1 ABI2 CEBPB TRAF6 PPP2R1A APLP2 SORBS2 VHL CRK HABP4 TNPO2 TNFRSF21 TRRAP DLGAP2 RUNX1T1 RRM2 AKAP8 OCRL RAB1A ZNF764 BAZ1B DVL1 MAP2K7 SNPH MAP3K2 GSK3A HTT NLK PTPRA PACS1 CACNB4 DAB1 EP300 ERBB2 MAPKAPK3 MYBL2 MCM2 NCOR1 ANAPC1 KCNQ2 CCNA2 MAPT NOTCH1 UNKL SMURF1 NCOR2 GRIN2A MEF2C DNM1 USP5 MAPK8IP1 TUBB PIK3R4 KAT6A KMT2D MECP2 AFTPH STRIP1 CNKSR2 CAMK1 PRKCD TADA2A INSIG2 AP1G1 CLSTN1 NLGN2 CHM EPN1 SYNGAP1

Column: 13073_2019_678_MOESM2_ESM.xlsx-modules-Unnamed_6
Genes (655): ARHGAP33 AP2A2 HNRNPD HTR2A BPTF HNRNPM NFKB2 SDC3 RNPS1 ACVR1B XPO7 KMT2A DCP2 MAX DPYSL5 ABI1 INA CEBPB KIF23 AFF4 PIK3CA PIK3R2 PTPRD CDC42 YAP1 KCNA1 GRB2 CLTC PRKCE STAU1 OXSR1 DYRK1A STX4 REST PSMD4 RNF126 BIN1 KIAA1549L DAXX RCOR1 RBMX STAM COPS3 SNRNP70 INCENP MCM7 RTN1 SRRM2 CASK CPAP EIF2AK2 SRSF1 KPNB1 RALGPS1 CHMP3 BMPR1A PTK2B USP33 ASF1B PIK3CD AP1G1 CPLX1 PITPNM2 KPNA2 RPS6KB1 RAB6A DNM1 UBE3C XIAP DDI2 TEAD1 FYN PPME1 UBQLN1 MAPK8 SIRT1 SYT4 YWHAZ DMAP1 USP14 CTBP1 CLK2 DMTN RAP1A NOTCH2 NOTCH3 YWHAB HNRNPA2B1 WEE1 TRAF3 INSIG2 ARHGEF7 APC2 MAP3K3 NLGN2 ARHGAP35 ZMYND11 BRD4 PRKAR1A ABI2 TAB3 CDKN1B FASN NCOA6 SYNCRIP ZBTB21 SP1 L1CAM MNT PPFIA2 SART1 CIRBP RBBP4 MXD1 TSG101 ING1 HGS BRAF STRIP1 SF3B2 NFKB1 USP8 TFDP2 HMG20B SYN1 ATXN3 SMAD1 YBX1 ZBTB7A HNRNPUL1 SYN2 RASGRF1 SNAP25 U2AF1 MAP4K5 SPEN GSK3A PTPN11 ITPKA SP3 SYNRG CTCF SMAD2 ORC1 TONSL CALM1 MAPT SF3A2 PAXIP1 H3-3B POLR2M DDX42 CACNA1B OFD1 CCND1 DLG4 SFPQ TRIM24 CCAR1 RNF11 LFNG AKT1 DLGAP4 UBE2I E2F1 SRSF2 BOD1L1 BAZ2A PDPK1 UBE2D1 SRSF4 CKAP5 NCOR1 CHM HNRNPA0 UBL4A KCNJ4 MTOR STAG1 VHL PDS5A UBE3A RANBP9 SALL1 PJA2 VAMP1 MAML3 OCRL EIF3A SMARCB1 HNRNPH3 ARID3A PAFAH1B1 HDAC7 FMR1 TRIM33 CTSD CLINT1 PAK2 YWHAQ KEAP1 PRKCB AMER1 RANBP2 MAP3K5 PAK3 TAF5L KDM5A ARRB1 SLC12A6 TAF1 DCP1A GRIN1 MAPK14 GFI1B RBFOX2 GAPVD1 EPN1 LDOC1 SMARCD1 HSPA9 KRAS ZNF148 USP22 ZFC3H1 HDAC1 BCL2L1 GOT2 KANSL1 CCNB1 VPS4B MFAP1 CSNK2A2 PRPF38A CCDC85B ARF1 ZDHHC17 EPS8L1 U2AF2 CCNL1 UBR5 CUL3 SRC PA2G4 SKP2 FER GAPDH FOXO3 ARID2 MED12 NDFIP1 TRIM9 RBM5 DCAF17 DHX9 DDX39B CACNG2 MSH2 PHF8 ABL1 VAMP2 WAC SIRPA CAND1 ZNF382 S1PR2 CDKN2C CPEB1 SORBS2 DHX15 GABRB2 ATXN1 TMEM8B VPS37A CTNND1 YWHAG USF1 CDK5 PRPF3 TOP1 SOCS7 APP DUSP3 GRK2 SMC1A KCNMA1 HSP90AB1 NOTCH1 BRPF1 RABGEF1 SPTBN1 PDCD6IP KMT2D NUCLEOLIN TOMM70 SNCA HCFC1 PRKACA CHAF1A CDK5R2 HDAC4 PPARD CSK SF3B4 THRB RBBP6 SMC3 SRSF11 DLGAP3 RPH3A SHANK2 TAB1 CTNNB1 DLL1 HNRNPR ADGRL1 GINS4 WDR44 CREBZF SRSF9 LARP1 CHERP HNRNPU ATXN7 FAF1 RERE R3HDM1 KHDRBS2 NCOA2 STX1A HEY2 PML KMT2C KLHL22 UBTF IKZF4 BMPR2 DOT1L RYBP DMWD PTPN6 GNAO1 CREB1 GNAQ CDK2 TRRAP ZNF764 USP7 PSMD12 NCOR2 NCBP3 GGA3 PIK3R4 AXIN1 HNRNPL BORA COPS2 DPYSL2 ELAVL1 KDM6A NSD1 PACSIN1 SNRPD3 TTC17 NCOA3 MAP3K2 CLK3 PITPNM3 STX1B TADA2A SMARCC2 MAML1 ADD2 MAP3K13 BTBD2 SOX9 BCR ING2 SNPH MARK4 PBRM1 LRFN1 WASF2 SMARCC1 SHOC2 SKI GRIN2D PACS1 TCF3 PCNA TOPBP1 KCTD10 PHF21A CARM1 SF3B1 ARFIP2 SS18L1 CDK6 TFE3 MCM2 SNW1 HNRNPH1 LRRC14 SREK1 HNRNPK RBBP5 SRSF6 AGO2 TP53 JPH3 YWHAE ACTN4 PTPRE SSRP1 MAP1A DTX1 GABRB3 MAPK8IP2 PYGO1 UBQLN2 GRM7 SETD1B DRG2 FUS CTDSP2 TMEM222 GET4 DLG2 KCNA2 RAB14 KCNK9 GLI3 SMAD3 NF2 KHDC4 DPYSL3 ATF2 PPP2R1A U2SURP TUBB2A SYP GSE1 COPS6 HSPA4 ZMYM3 TAB2 SMURF1 RELA TSC1 ZC3H18 ADRM1 SAFB GDI1 PUM1 SLC8A3 SUMO2 SENP2 KLHL42 UCHL5 FBXW11 PTK2 JMY RASA1 CUL1 MYBL2 WDR5 SUPT16H FNBP4 PPP5C DLG3 KAT5 TGFBRAP1 CAMK2G PRRC2A CAMK2B STXBP1 SHANK1 PRKD2 CHMP4B DDX17 NRAS CDC27 ZYG11B YWHAH TRA2B MAP2K1 APBB1 UBC CEBPG HNRNPF NEK6 KDM1A IKBKB TAF4 EP400 PPFIA1 SREBF2 BAZ1B PNN NPM1 OGT DUSP7 KHDRBS1 HTT NUP153 GGA1 MDM2 HM13 PRKCG KAT6A ABHD16A BAIAP2 NEDD9 CCNT1 TCAF1 NRXN1 DCUN1D1 CCND2 AURKA REL JAKMIP1 RNF41 RNF111 ARNT EMD GIT1 CUL4B CDH11 CDC40 TRIM28 ZNF8 ARMCX3 CCNA2 PPARGC1A TRAF6 ZHX1 RARA DVL2 PTEN ARF6 DDB1 EIF4G1 PIAS1 CAMK2A ZRANB1 UBE2R2 RBM25 CUL5 MECP2 RAB3A RAD23A RAB5A ANKRD11 NOS1AP ANP32A PRKCD AHR NUMBL SKIL FEM1B HSPA8 AJUBA RAD21 KCNB1 ERC2 AP2M1 AR SF3A1 VCP TUBB PPP3CB CBFA2T2 RTL8C GRIN2A RAB1A CHD1 PPM1A RAD9A TARDBP NCBP1 GABRG2 SP4 RBM39 MAPK8IP1 RBM14 UBE2D3 EP300 SUFU CACNB3 CRK GTF2A1 PPP1R10 RB1 ZFYVE9 RBM17 SRF CDC45 NCKAP1 CNKSR2 PDLIM7 DCAF7 MYO16 PPP2CA SOS1 CUL4A MLLT1 SIAH1 CDK1 CUL2 EPB41L3 UBQLN4 SMURF2 IRS2 CRMP1 HP1BP3 MMS22L MYC PLK1 RBM10 TUBA1A CSNK2A1 MAPK3 CACNA1C RAD23B EPS15 MAPK1 NPLOC4 MAPK8IP3 WDR82 CASP2 SMAD4 THRAP3 PSMD8 GSK3B SIN3A NUFIP2 TOP2B HDAC2 PEBP1 GTF2I ADGRB2 PPP1R2 USP9X DCAF1 SERTAD2 ZBTB33 DLGAP1 LATS2 CREBBP KLHDC10 ACTB AP2B1 MARK1 YY1 GIT2

Column: 13073_2019_678_MOESM2_ESM.xlsx-modules-Unnamed_9
Genes (958): SMAD4 DCP2 CDC5L HUWE1 MYC EPB41 NPM1 WIPF3 CEP170 ESR2 HNRNPUL1 CSNK2A2 CUL5 PRP4K PPFIA2 ANP32A KCNV1 LRRC7 GAREM1 KPNB1 PPP2R2B SMAD3 BEGAIN THOC2 CUL3 CDK6 TCF12 KMT2A LUC7L2 ARRB1 NCOR1 VPS4A FAF1 GTF2A1 ARCN1 RPL4 NBEA KAT6A TP53BP1 GIT1 SUFU SSBP3 RERE ARHGAP35 MAPK1 SNIP1 BAZ2A MAP1A TBL1X MSH2 NRXN1 CCT4 ZEB2 GABPA PRKACB FXR1 CDH1 CHFR CENPC GEMIN2 L1CAM MEN1 TAF4 CCT5 KCNJ4 ARID2 TBP NEDD4L BRD2 PPP6R3 HDAC7 PRPF3 MYBL2 DLGAP1 PPP2R1A GRM7 RAI2 MLLT3 RBM39 ZBTB21 GTPBP4 SMNDC1 PRMT1 NCOR2 PSMD7 PRKCB TCF3 CHM ING5 APEX1 CCT8 CTBP1 POM121 YBX1 RBBP6 UPF2 ZNF250 PPP1R8 IQGAP1 SYNRG GABRG2 RBM25 LATS1 RLIM QKI RNF2 SRSF11 RAB7A PHF8 HSPA9 KHDRBS1 SNRPF ADNP MCL1 BCR ZBTB2 PPP2R2A MARK1 MXI1 RALY AP1AR PPP6R2 RBBP4 DYRK1A BAZ1B CNR1 CRMP1 GTF2I XAB2 CHD1 FUS ZBTB7A FOXG1 PSMD1 SMU1 KCNH1 XPO6 ZNF764 RPS6KA3 ZHX1 RUNX1 SPTAN1 NEDD9 EIF3B UBTF BPTF TAF5L DCAF1 DHX15 CDK5RAP2 FLNA USP10 GIT2 KAT5 KLHDC10 MAPK3 TNIK PLK1 FBXW11 MAP2K1 CTNND2 NF2 VAPB EIF4EBP1 SKIL CACNA1C SF3A1 IFRD1 EPS15L1 RAB5A ITGB1 TRIM27 KLHL11 DDX17 RALGPS1 SMARCA2 PRRT2 SAFB DOT1L SF3B4 MBD1 CCT6A BRAF TOP1 HNRNPR TRIM24 PTBP1 ERC2 RPL5 RPS6KA4 EIF4A1 EFNA5 OCRL SYT1 ARMCX3 SERBP1 MECP2 PABPC4 ATF7IP TSG101 NRAS TCP1 HDAC2 SMAD2 RICTOR UBE2K CHMP3 CHUK LARP1 CNOT3 HSP90AB1 SMURF1 SNRNP70 DVL3 CSDE1 XIAP ESR1 EPN1 KCNMA1 SRSF7 ROCK1 SMAD7 BANP MAP3K3 BRD7 ARID4B TIA1 XPO1 SIN3A PAK2 RAPGEF1 RDX CSNK1D TNPO2 CUL4A STXBP1 TIAL1 MYD88 MXD1 TUBA1A NUMB CDC42 ATN1 PML SNPH USF1 ACTB UBAP2L REL GNAI1 RAD23B DNMT1 GNB1 SCAF11 LATS2 ARNT ELK4 KDM5C EPHB2 GSK3A BRSK2 YAP1 KMT5A CCNT2 YWHAB DAB1 UBQLN4 RB1 SET AP2A2 AXIN1 UNKL SNRPE EIF4B WDR48 GIGYF2 GNA13 SMN1 OGT ERC1 VAMP7 TOPORS PTBP2 MAML1 MARK4 KDM6A HNRNPK ZBTB44 UBE2L3 SUPT16H ZBTB43 KAT8 STX1B ZMYM3 CDK14 ZNF689 TTI1 SCAF8 JPH3 FAF2 VAMP2 ZMYM2 SATB1 YWHAQ GMEB1 ITSN1 YWHAZ CFL1 MAP3K13 CSE1L SMC3 DLGAP4 NCOA2 SHOC2 DVL1 PTK2B DAG1 STAU1 DGCR8 SORBS2 VCPIP1 PRPF6 CACNA1B PAK3 GSPT1 MLLT1 FRS2 SV2B MED1 ARHGAP5 RASGRF1 HSPA4 PPIG MAX BMI1 SMC1A ATXN7 SMARCC1 EPHB1 ARPC2 YOD1 DNM1 CHRM3 UBR5 PIAS4 YTHDC1 DDI2 AGO2 PTMA PPP1R10 MAML3 STAG1 PSMD12 PSMD6 SMURF2 HCFC1 ITCH CKAP5 AMER1 CCNA2 DNM1L SPEN PIK3CA PSMC1 RCOR1 DDB1 NFIX KIF26A HNRNPF TP53 NAA15 RUNX1T1 TRAF6 ING1 GGA3 YWHAG COPB2 SNRPC RBM17 FBXW2 HNRNPA2B1 RFX1 EIF3F TRRAP CUL1 MOB1A INCENP RBM4 USP7 SNCA SPTB PTPRD TAB3 ASF1A EFNB2 WDR20 GRB10 GRK2 MDM4 XRCC5 KPNA3 MEF2C CDC40 SUMO1 SRSF3 CAMK2A CDC37L1 ATF7 PPP3R1 GTF3C4 NCOA3 FMR1 NCK2 EWSR1 SUPT20H EFTUD2 KIAA1549 NUP153 DYRK2 AKT1 YWHAE GAPVD1 MAF MAPK1IP1L SERTAD2 PIK3CD IK RBM8A UBE2J1 DAXX PRPF38B U2AF1 XPO7 SYNGAP1 SRSF1 SHB ZBTB6 MAP2 PYGO1 SHANK1 KIT LDOC1 CAMK2G ACVR1B HNRNPH1 DLG4 MBD2 ARFGAP1 KPNA1 DPYSL5 APBA2 EIF4G1 TPR SSRP1 PTPRU AP2B1 MAPK14 PAXIP1 RBFOX2 CARM1 RAD21 SYVN1 COPA STX1A ANKRD28 IKBKB AFDN BCL11A VHL SLC7A5 SH3KBP1 TDP2 SF3B2 PJA2 KCNA1 UBE2D1 RBM14 FBXO5 GABRB2 HOMER1 CPLX2 ZMYND11 ORC2 PRRC2A HDAC4 PTEN MOB4 ANKRD11 XPO5 ZFPM2 KMT2D SIAH1 KIF1B CBFA2T2 WASF1 DENR PACS1 SF3A2 SMARCB1 TTC17 SRSF4 CEBPB ATXN3 DDX21 ARL5B TRIM28 SKI PSEN1 CBX5 TADA2A SPOP WIZ MSN AP1M1 PELI2 ADGRL1 AKAP8 MAP3K1 BUB3 ABI2 TRAF2 IRS2 ARF1 CCAR1 PAFAH1B1 TOPBP1 USP9X PSMC2 CSNK1E CTNNB1 TBL1XR1 ZNF830 PBRM1 SF3B1 PTPRA NCOA6 TRIM9 RBPJ PPP6C CNKSR2 ABRAXAS2 GTF2IRD1 SS18L1 PRPF38A RPL3 CDC27 NSD1 U2SURP ROBO2 FOXO3 CAND1 UBE2H RNF111 CTTNBP2NL DCUN1D1 OXSR1 NLGN2 ADGRB2 HNRNPD PDS5A ZNF148 CACNG2 RAP2A TMEM132A SNW1 KIF5C UBE2D3 HNRNPU AGO4 SS18 PPARD PACSIN1 RSF1 BMPR2 PA2G4 SOCS6 ZNF8 ELAVL3 WASF2 NFKB1 CREBZF ELL AP1G1 HDAC3 GNAQ BMPR1A PRKAR2A KCNA2 NCBP3 ACVR2A HDAC9 NDFIP1 SH3BP5 SENP6 ALG2 PHF21A PPP2R5E ARL4D PCBP2 U2AF2 STXBP5 GRIN2A UCHL5 PAIP1 DVL2 JMY TRIM33 SRC ELOA CLTC TAB2 PRKAR2B PHC3 CDC73 BCL11B AFAP1 CBFA2T3 SUV39H1 SNRPA MNT PPP1R2 NLGN3 LASP1 LMO3 CCAR2 SART1 SLIT1 HABP4 DLG2 UBE2I GRIN2B CPSF7 RUSC2 HNRNPH3 UBQLN1 SRSF6 GOLGA2 XRCC6 SF1 TFE3 ZC3H18 UTP14A EEF1A1 ARHGAP17 DICER1 TCAF1 SFPQ RBBP7 GTF2H1 TRA2B SETD1A SYN1 CCNE2 VCP PPM1A SMARCD1 FBXO30 CSNK2A1 JAG2 PDCD6IP AR CCT3 NUFIP2 CLK1 NFIB UVSSA DDX6 DPYSL2 MN1 RBAK VPS4B CALM1 TAB1 PDE4D GSK3B PSMD4 EPHA7 AFTPH PELI1 RPS6KB1 UHRF2 TAF1 WDR82 EED PRRC2B TUBB DNM3 RAB6A SOX4 TOP2B WWP2 PSMD2 KPNA4 WEE1 KAT6B ZMYND8 N4BP1 KAT7 AP2M1 ANK2 GNAO1 CPSF6 DDX39B PSPC1 E2F1 HGS HNRNPC GNG2 PEBP1 PLCB1 MAPT USP19 ZNF451 SAFB2 CUL2 RAB11B DAP WDR1 RNPS1 TERF2 ATF2 RBBP5 AHDC1 SPAG9 AFF4 ZRANB1 SIRT1 DCAF17 CDK11A ATXN2 HP1BP3 SOCS7 KANSL1 KIAA1549L SRCAP ZCCHC10 RAE1 SMARCA5 PNN SDC3 ARHGAP1 PRPF40B NOTCH1 FHL3 SP1 SREK1 NPLOC4 GRB2 EIF3A SRPK1 SRSF9 RELA HTR2A NIPBL SF3A3 LRIF1 PIAS1 CDK9 SYNCRIP MAPK8 ASH1L SUMO2 CHRAC1 FBXO11 USP14 RBMX PPFIA1 PRKCD PRCC UBE2D2 RARA DCP1A FXR2 KCNB1 ARHGEF7 SH3GL1 PPARGC1A PAPOLA STAM TAX1BP3 RSRC2 CHERP HMGA1 SNRPD3 RACK1 ING2 TCF4 ZBED1 BRD4 YY1 DDX42 MDM2 TNPO3 CUL4B CBLL1 COPS3 PCNA AKAP10 ZNF74 RANBP9 HTT TRIP12 DCX NR3C1 USP37 RBM10 NR4A2 SMARCC2 CECR2 CREBBP CPAP THRAP3 PABPN1 MAP3K2 CREB1 MIS18BP1 CCNB1 TPP2 NUMBL LDB1 HNRNPA0 RASA1 IRF2BPL USP22 WDR5 KCNQ5 DMTN PRKCG RABGEF1 ID2 DUSP7 KMT2C LTN1 UBA2 WDR77 SMG1 PIK3R2 MYCN GFI1B NCBP1 GRIN1 ULK1 SP3 MAP3K7 ELF1 OTULIN ADRA2A MAP4K5 SETDB1 RAB14 ZC3H7B MEGF8 XPA IKZF4 COPS2 CDK2 ERBB2 JUP ATXN1 PCBP1 ABL1 WDR44 ANAPC1 TIMP2 KMT2E UBE3A CTCF SNAP25 BOD1L1 CCNT1 MTA2 SH3GL2 DYNC1H1 DLG3 SRF AP3B1 BRPF1 ZFAND5 ELAVL1 YTHDF2 MAP1B EP300 CKS2 MED21 CHD8 FYN SREBF2 TSC1 DHX9 SUZ12 UBLCP1 SPTBN1 CLINT1 CDK1 KDM5A THOC5 ACTR3 SYP SLC8A1 CRTC1 RUVBL1 TENM3 EHMT1 DAAM1 BAG6 KDM1A MMP2 SOS1 PRKAR1A ZDHHC17 INSR PRKACA DROSHA MAP4K3 DLGAP3 CSNK1A1 NCBP2 CIRBP GRIA4 LIN54 CNOT4 SHANK2 CDKN1B NKRF MFAP1 RANBP2 GAK RGS4 PLCG1 TNPO1 CCND1 TEAD1 MATR3 STK35 SHANK3 UBC EIF2AK2 HDAC1 MCM2 COA8 CRK SLC8A3 CASP2 DPYSL3 COPS8 THRB MEX3B SETD1B PITPNM3 HNRNPL STRN3 USP3 SLC6A1 PLXNB2 DDX5 RCAN1 CSK ZSWIM8

Column: 13073_2019_678_MOESM2_ESM.xlsx-DSCAM-Unnamed_0; 13073_2019_678_MOESM4_ESM.xlsx-DSCAM-Unnamed_0
Genes (47): CRK NEDD9 ZEB2 ABL1 ABI2 AFDN SORBS2 PTPRU PIK3CD ARHGAP35 LRRC7 NFIB WIPF3 FYN DSCAM CTNND2 NFIX GRB2 RAP2A GAREM1 PPFIA1 EFNA5 SRC SOCS7 ADRA2A RFX1 SPTAN1 RAPGEF1 SMAD2 DAB1 ANKRD11 NCOA2 EP300 WASF1 TNIK PIK3R2 YWHAG NCOA3 BCR ERC1 GNAI1 EPHB1 TNPO2 PTPRD KMT2C ID2 NCOA6

Column: 13073_2019_678_MOESM4_ESM.xlsx-KCTD7-Unnamed_0
Caption: non-synonymous de novo variant associated with ASD, ID, DD, or epilepsy, we find that 6**4**  Additional file 4: Table S2a. Similar to Additional file 2: Table S2, Additional file 4: Table S2a displays a summary of analyses performed per module while requiring a CADD score greater than 15 for missense variants
Genes (64): AXIN1 PIK3R2 DVL3 KLF8 EHMT1 SREBF2 PML GRB2 ACTB EPHB2 RELA PPP2R1A GSK3B ABL1 ESR2 CTBP1 TUBB STAU1 SHB STRIP1 USP22 BAG6 DAB1 DPYSL5 JUP HTT SMAD2 SUFU SRC RALGPS1 CRMP1 MDM2 AMER1 SS18L1 LASP1 MTSS1 CTNNB1 DYRK2 UBQLN4 DPYSL2 FHL3 SIRT1 MYC FYN NCOA3 CRK CSK AKT1 CSNK2A1 RBFOX2 EP300 DPYSL3 TRIM28 CSNK1E INA KCTD7 DOK4 KHDRBS1 CHFR SMARCB1 NCOA2 UBC CARM1 ARHGAP33
